Paper: PMC13735093
Gene lists read by software from the paper's tables and supplementary files (Rummagene). Names were converted to human gene symbols, whatever the organism studied; row order is not kept.

Column: v1.xml-Table_3-Gene_name
Genes (10): BBS9, CHAF1A, COG2, DDX21, DMBT1, DUSP28, GON4L, LGALS3, SIRPA, TSKU
